Paper: PMC13659557
Gene lists read by software from the paper's tables and supplementary files (Rummagene). Names were converted to human gene symbols, whatever the organism studied; row order is not kept.

Column: v1.xml-Table_S2-Gene
Genes (1260): A2M, AASDHPPT, ABCD3, ABHD10, ABHD17B, ABI1, ABI2, ABTB2, ACBD5, ACHE, ACKR3, ACSM3, ACTR10, ACYP2, ADAM22, ADAT2, ADAT3, ADGRE3, ADIPOR2, ADNP2, ADPRS, ADSS1, ADSS2, AFG1L, AGAP4, AGAP9, AGBL3, AHCTF1, AHSP, AIRIM, AK3, AKAP10, AKAP5, AKIP1, AKTIP, ALAS2, ALDH1B1, ALDH6A1, ALG2, ALG5, ALKBH1, ALKBH3, ALKBH8, ALOX5AP, ALS2, AMBRA1, AMIGO2, ANAPC13, ANK1, ANKRD26, ANKRD40, ANKRD46, ANKRD49, ANKRD54, ANKS6, AOC2, AP4M1, APH1B, APOL6, APOOL, AQP1, AREG, ARHGAP10, ARID2, ARL17A, ARL3, ARL6IP1, ARL8B, ARMC2, ARMCX3, ARMCX5, ASB3, ASDURF, ASNSD1, ATE1, ATF7IP2, ATG4A, ATIC, ATL3, ATOSA, ATP2B1, ATP6V1D, ATP6V1G2, ATXN2, ATXN3, AURKA, AVL9, AZIN2, AZU1, B3GALNT2, B3GALT6, B3GNT2, BAG2, BAIAP2, BBS5, BCAS2, BCCIP, BCKDHB, BCOR, BET1, BFAR, BKGD, BLVRB, BMAL1, BMPR1A, BNIP3, BNIPL, BOD1, BOLA1, BORA, BORCS8-MEF2B, BPI, BRCA1, BRIP1, BRIX1, BSG, BTBD6, BTN3A1, BTRC, C10orf105, C10orf88, C11orf71, C16orf54, C18orf32, C1D, C1S, C1orf52, C20orf204, C21orf58, C2orf15, C3orf38, C3orf52, C3orf62, C5orf22, C5orf34, C6orf136, C9orf85, CA1, CA8, CABLES2, CACUL1, CADM4, CALML4, CAPRIN2, CARHSP1, CASKIN2, CASP2, CASP3, CASP7, CBLB, CBLL1, CBR4, CCDC117, CCDC121, CCDC125, CCDC126, CCDC15, CCDC152, CCDC28A, CCDC39, CCDC59, CCDC77, CCDC81, CCNA2, CCNB1, CCNH, CCR3, CCR5, CCSAP, CCT3, CCT4, CD207, CD46, CD59, CDAN1, CDIN1, CDK11A, CDK17, CDKN2AIP, CDKN2C, CDO1, CEACAM6, CEACAM8, CEBPG, CELSR2, CELSR3, CENPP, CEP15, CEP19, CEP192, CEP41, CEP44, CEP63, CFAP20, CFAP251, CFAP70, CFAP92, CFB, CGRRF1, CHMP5, CHORDC1, CHRNA10, CHSY3, CKLF, CKS2, CLASP2, CLDN23, CLDN9, CLEC4C, CLNS1A, CMTM1, CMTR2, CNEP1R1, CNOT6, CNOT8, COA1, COA6, COG1, COG3, COL5A1, COLGALT2, COPS5, COQ10B, COQ7, CPSF2, CPT2, CR1L, CREB1, CRELD1, CRIPT, CRISP3, CRK, CRLF3, CRNKL1, CRTAM, CRYL1, CSE1L, CSTF1, CTIF, CUX2, CUZD1, CWF19L1, CXCR2, CXCR4, CXorf38, CYP20A1, CYP4F2, CYSLTR1, DAB2IP, DAPK2, DAPP1, DCANP1, DCP1A, DCP1B, DDHD1, DDIT4, DDX50, DEFA1, DEFA1B, DEFA3, DEFA4, DENND4C, DEPDC7, DERL1, DGLUCY, DHODH, DHRS9, DHX34, DHX58, DIS3L, DISP1, DLD, DLX2, DNAI2, DNAJB4, DNAJC16, DNAJC25, DNAJC27, DNAJC28, DNASE1L3, DND1, DNM1L, DOCK7, DOLK, DONSON, DORIP1, DPH3, DPY19L1, DRC8, DSTN, DTNB, DTWD1, DTX3L, DUS4L, DUSP11, DUSP14, DUSP18, DUSP28, DUSP5, DUT, DYNC2H1, DYNLL1, EAF1, EAPP, EARS2, EBAG9, ECHDC2, EED, EEF2K, EFEMP2, EFR3A, EIF2AK2, EIF2B2, EIF2S2, EIF4ENIF1, EIF5, ELANE, ELOVL3, ENPP4, ENTPD2, EOMES, EPB42, EPHA2, EPHB1, EPN2, ERAP1, ERCC6, ERFL, ERG28, ERGIC2, ERO1B, ERV3-1, ETF1, EXO1, EXOC8, EXOG, EXPH5, FADD, FADS3, FAF2, FAHD2B, FAM111A, FAM149B1, FAM161B, FAM177A1, FAM185A, FAM186B, FAM8A1, FANCC, FANCM, FASLG, FASTKD3, FBLN5, FBXL3, FBXL4, FBXO45, FBXO46, FBXO5, FBXO8, FCER1A, FCER2, FDX2, FECH, FERRY3, FHIP1A, FHIP2A, FICD, FIGNL2, FIRRM, FMC1-LUC7L2, FOXRED2, FRMD4A, FUNDC1, FUT8, G3BP2, GALNT6, GAN, GAPVD1, GARIN1A, GART, GDAP2, GDF9, GDPGP1, GFRA2, GGCX, GINS2, GK3, GLRX5, GLT8D1, GMEB1, GMNN, GMPS, GNAT2, GNGT2, GOLGA7, GOLT1B, GON7, GOSR1, GPA33, GPANK1, GPATCH1, GPATCH11, GPBP1, GPHRA, GPHRB, GPR135, GPR34, GPR55, GPR68, GPSM1, GRAMD2B, GRHL1, GRIP1, GSDMB, GSDME, GSKIP, GTF2B, GTF2E1, GUCD1, H3C4, H3C7, HABP4, HACD1, HACD3, HACD4, HACE1, HAS3, HAUS2, HAUS8, HBB, HBD, HBM, HCAR2, HCAR3, HDAC2, HDHD2, HEATR5A, HEMK2, HENMT1, HERC4, HERC5, HERC6, HES1, HEXIM2, HIBCH, HID1, HIGD1A, HINT3, HLTF, HMGB1, HNMT, HOXA1, HOXB4, HPS5, HRH4, HSD17B3, HSD17B7, HSD17B8, HSPE1, HSPH1, HTD2, HYAL1, HYLS1, ICA1L, ICOS, IDS, IFIT1, IFIT1B, IFIT2, IFIT3, IFIT5, IFT172, IFT74, IGF1R, IKZF5, IL3RA, IMPA1, INIP, INKA1, INSIG2, INSYN2B, INTS7, IPO8, IPPK, IQCC, IRF2, ISCU, IST1, ITM2B, ITPRIPL1, ITPRIPL2, JAKMIP2, JCHAIN, JHY, KANSL1, KANSL2, KAT14, KBTBD3, KBTBD7, KCNA5, KCNK10, KCNK12, KCTD21, KCTD9, KDM3A, KDM5B, KHDC4, KIAA0586, KIF11, KIF5A, KIFAP3, KIN, KIRREL3, KLHDC8B, KLHL20, KLHL24, KLHL9, KLRC4, KLRK1, KPNB1, KRT5, KYAT3, L1TD1, LAMTOR3, LARP1B, LAX1, LCOR, LCP2, LETM2, LILRA4, LILRB5, LIN37, LINGO4, LINS1, LITAF, LMAN1, LMBRD1, LMLN, LNPK, LONRF1, LRFN1, LRIF1, LRP5, LRRC17, LRRC37A, LRRC37A2, LRRC58, LRRC8B, LRRCC1, LRRN3, LTF, LUC7L2, LYPLAL1, LYSET, LYSMD1, LYSMD3, LZTFL1, MAK16, MAMLD1, MAN1C1, MAOB, MAP2K4, MAP3K13, MAP3K4, MAPDA, MAPK1IP1L, MAPK8, MARCHF5, MARS2, MARVELD2, MASTL, MBP, MCAT, MCM4, ME3, MED20, MED21, MED31, MED7, METTL15, METTL25, METTL2B, METTL4, MIA2, MIEF2, MIGA1, MIMS1, MIPEP, MKI67, MKRN1, MKS1, MLKL, MLLT11, MLLT3, MMAA, MMP8, MMS22L, MNMIP1, MOK, MORN4, MOSPD1, MPC1, MPC2, MPHOSPH8, MPHOSPH9, MPV17L2, MPZL3, MRGPRE, MRNIP, MRPL1, MRPL2, MRPL30, MRPL51, MRPL9, MRPS14, MRPS28, MRPS35, MRS2, MS4A7, MSH6, MSL3B, MT1E, MTA3, MTERF2, MTERF3, MTMR12, MTRF1, MYB, MYBPH, MYEF2, MYL12B, MYO6, MZT1, NAA16, NAF1, NARS2, NCBP1, NCBP3, NCK1, NDUFA5, NECAB3, NECAP1, NEK5, NET1, NETO1, NEXN, NFIX, NFS1, NFU1, NFX1, NFYA, NFYB, NGRN, NIF3L1, NIFK, NIPSNAP3B, NKAPD1, NKX3-1, NLGN3, NLK, NMT2, NMUR1, NOPCHAP1, NOTCH4, NPAS2, NPHP3, NPIPB15, NQO1, NR3C1, NRBF2, NRG4, NT5C2, NTAQ1, NUBPL, NUF2, NUFIP1, NUP153, NUP160, NUP43, NUTM2A, NUTM2F, OASL, ODAD1, OGFOD1, OGFRL1, OIP5, OLFM2, OMA1, OR2AE1, OR2T8, OR2W3, ORC5, OSTM1, OTUD7B, OTX1, OXCT2, OXSR1, P2RX5, PAAF1, PACRGL, PAFAH2, PAICS, PAIP2, PALD1, PAN3, PAPOLG, PARG, PBDC1, PCGF1, PCNA, PCYT1A, PDCL, PDE12, PDE3B, PDGFD, PDIK1L, PDK1, PDP1, PER1, PEX11A, PEX12, PEX3, PFKFB2, PGM2L1, PHACTR1, PHAX, PHF13, PHF23, PHF24, PHGDH, PHLDB2, PHLPP2, PHTF1, PI4K2B, PIAS2, PIGBOS1, PIGN, PIGY, PIK3CB, PIK3CG, PIK3R4, PIP4K2C, PITPNA, PITPNC1, PKD2, PLEKHG4, PLGRKT, PLK1, PLPP6, PM20D1, PMAIP1, PMM2, PMVK, PNO1, PNPLA8, PODN, POFUT4, POGLUT3, POLG2, POLR2M, POLR3B, POLR3F, POMGNT2, PON2, POP1, POP5, POT1, POU2F1, PPIAL4E, PPIL1, PPL, PPM1N, PPP1R12B, PPP1R17, PPP1R21, PPP2R2A, PPP2R2D, PPP2R5C, PPP4R3B, PREPL, PRKG2, PRMT5, PROCR, PRPF18, PRTN3, PSMC2, PSME3IP1, PSMF1, PTGDR, PTGER4, PTPN4, PTPRS, PTRH1, PTTG1, PURB, PXMP4, PYROXD2, PYURF, QNG1, RAB12, RAB14, RAB18, RAB21, RAB22A, RAB23, RAB33B, RAB3IL1, RAB40B, RAB6D, RABEPK, RABGAP1L, RABIF, RAD1, RAD18, RAD51C, RAP1B, RAP2A, RAPH1, RB1CC1, RBBP5, RBM18, RBM20, RBM38, RBM43, RBM45, RBM48, RBPJ, RC3H1, RCBTB1, RCN1, RCN2, RDH11, RELL1, REST, REXO2, RFC1, RFC2, RFC4, RGPD3, RGPD5, RGPD8, RHAG, RIGI, RILPL1, RIMOC1, RINT1, RIPK1, RLIG1, RMI1, RNASEL, RNF103, RNF144A, RNF145, RNF19A, RNF2, RNF20, RNF227, RNF38, RNF4, RPAP3, RPP14, RPP25, RPP30, RPP38, RPRD1B, RPS6KA2, RPS6KA5, RSAD2, RSBN1L, RSPH3, RTCA, RTF1, RTL8A, RTN4IP1, RTP4, RTTN, RWDD1, RWDD4, S100PBP, S1PR2, SACM1L, SAMD9, SAMD9L, SAP130, SATL1, SAXO4, SAXO6, SAYSD1, SC5D, SCARA5, SCN9A, SDAD1, SEC11C, SEC22A, SEC61A2, SELENBP1, SEMA4F, SEMA6B, SENP2, SENP5, SERPINF1, SERTAD1, SETMAR, SFMBT2, SFR1, SFT2D3, SFXN1, SGPL1, SGPP1, SGSM1, SH2D1A, SH2D3C, SH3BP5L, SH3GLB1, SH3PXD2B, SHANK1, SHISA7, SHQ1, SIK2, SIKE1, SIRT1, SIRT5, SKA1, SKIC8, SLC12A2, SLC12A3, SLC13A3, SLC16A10, SLC19A2, SLC25A17, SLC25A20, SLC25A30, SLC25A37, SLC30A7, SLC33A1, SLC35A3, SLC35F5, SLC41A2, SLC45A4, SLC46A3, SLC4A1, SLC4A3, SLC60A2, SLC6A8, SLFN12, SLITRK4, SLPI, SMC2, SMC4, SMIM1, SMIM19, SMNDC1, SNAPC2, SNX20, SNX22, SNX6, SOAT1, SOCS3, SPAG5, SPAST, SPATA1, SPCS2, SPDYE16, SPDYE6, SPHK1, SPIN2A, SPMIP5, SPOP, SPP1, SPRED1, SPTA1, SPTY2D1, SRD5A3, SRP19, SRPK2, SRRM5, SSB, SSR1, SSR3, ST3GAL5, STAM2, STIL, STK38L, STMN1, STRADB, STRN3, STX6, STYX, SUCLG1, SUOX, SUPT20HL2, SUPT4H1, SUSD4, SVIP, SYAP1, TACC1, TADA1, TAF1B, TAF9, TAMM41, TARM1, TARP, TAS2R4, TAS2R5, TAS2R50, TASL, TBCCD1, TBP, TCEAL8, TCEANC, TCF12, TCF19, TDP2, TDRD7, TDRKH, TENT5B, TERF2IP, TESK2, TET1, TEX30, TFAP2E, TFB1M, TFB2M, TFIP11, THAP1, THAP3, THAP6, THAP8, THUMPD3, TIAM2, TIFAB, TIGD3, TIMD4, TIMM17A, TLR3, TM2D3, TM4SF19, TMEM106C, TMEM126A, TMEM126B, TMEM128, TMEM132E, TMEM138, TMEM169, TMEM170A, TMEM182, TMEM184B, TMEM184C, TMEM218, TMEM245, TMEM255A, TMEM260, TMEM263, TMEM33, TMEM41B, TMEM68, TMEM8B, TMIE, TMOD3, TMX4, TNFRSF21, TNIK, TNRC6C, TNS1, TNS2, TOPORS, TOR1AIP1, TOR1AIP2, TOR1B, TP53BP1, TP53RK, TPM2, TPMT, TPP2, TRA2A, TRAF4, TRAF6, TRAM2, TRAPPC4, TRAPPC6B, TRIB1, TRIM10, TRIM13, TRIM2, TRIM21, TRIM32, TRIM33, TRIM38, TRIM39, TRIM56, TRIM58, TRMO, TRMT10B, TRMT1L, TRUB1, TSEN34, TSG101, TSLIG3A, TSLIG3B, TSPYL5, TSTD1, TTC19, TTF1, TUBGCP3, TUBGCP5, TUFT1, TVP23B, TVP23C, TVP23C-CDRT4, TXNDC16, TXNDC17, TXNL4B, UAP1, UBE2B, UBE2C, UBE2N, UBE2W, UBE3B, UBE4B, UBLCP1, UBOX5, UBXN10, UBXN6, UCP3, UFSP2, UGDH, UMAD1, USO1, USP10, USP13, USP31, USP8, UTP11, UTP14A, UTP18, UTP20, UTP23, UTP6, VASH2, VCPKMT, VEZF1, VHL, VKORC1L1, VMO1, VPS4B, VPS8, VSIG10, VWA8, WAPL, WBP4, WDCP, WDR3, WDR44, WDR48, WDR83OS, WDR89, WRNIP1, XAF1, XCL2, XCR1, XIAP, XNDC1N, XRN1, XRRA1, YBX3, YES1, YIPF4, YIPF5, YTHDF3, YWHAE, ZBED8L, ZBTB16, ZBTB2, ZBTB21, ZBTB33, ZBTB38, ZBTB46, ZBTB49, ZBTB6, ZBTB9, ZC3H10, ZC3H13, ZC3H6, ZC3H8, ZC3HAV1L, ZCCHC2, ZCCHC4, ZCCHC8, ZFAND4, ZFP69, ZFR, ZGLP1, ZKSCAN7, ZMPSTE24, ZMYM2, ZNF136, ZNF175, ZNF181, ZNF184, ZNF200, ZNF202, ZNF211, ZNF217, ZNF250, ZNF260, ZNF283, ZNF286A, ZNF322, ZNF350, ZNF397, ZNF425, ZNF436, ZNF44, ZNF443, ZNF449, ZNF473, ZNF483, ZNF487, ZNF506, ZNF510, ZNF521, ZNF549, ZNF552, ZNF554, ZNF557, ZNF564, ZNF566, ZNF57, ZNF593, ZNF613, ZNF625, ZNF627, ZNF669, ZNF674, ZNF684, ZNF69, ZNF7, ZNF70, ZNF74, ZNF766, ZNF770, ZNF773, ZNF776, ZNF782, ZNF789, ZNF790, ZNF799, ZNF808, ZNF823, ZNF830, ZNF845, ZNF850, ZNF888, ZSCAN12, ZSCAN21, ZSCAN26, ZSCAN31, ZSCAN32, ZWILCH, ZXDB

Column: v1.xml-Table_S3-Gene
Genes (265): A2M, AIF1, AIRIM, AK3, ALKBH1, ANAPC11, AP4M1, APOOL, ARHGAP44, ARL6IP1, ATF4, ATP5MF, ATP5MF-PTCD1, AZU1, B3GALNT2, BBOF1, BBS5, BCAR3, BCKDHB, BEST1, BLOC1S1, BTRC, C1S, C3orf52, C4orf51, C9orf40, CA1, CAMP, CAPNS1, CBR4, CCDC200, CD40, CD63, CDIN1, CEACAM6, CEACAM8, CELSR3, CENPP, CHCHD5, CHI3L1, CHIT1, CLEC4C, CLVS1, COLGALT2, COQ3, COX14, CRISP3, CTSZ, CXCR4, DAB2IP, DAPK2, DBNDD2, DDIT4, DEFA1, DEFA1B, DEFA3, DEFA4, DEFB109B, DLK2, DNAJB4, DNASE1L3, DOC2A, DORIP1, ECE1, EIF6, ELANE, ELOVL3, ENO1, EPB42, FADS3, FAM186B, FAM3B, FPR1, FRMD4A, FTH1, G6PD, GADD45B, GAREM2, GDF9, GFRA2, GLA, GNAO1, GOLGA6L10, GPAT2, GPHA2, GPR25, GPR34, GPR55, GPRC5D, GRTP1, GSDME, GSPT1, H3C12, H3C2, H3C7, HBA1, HBA2, HBB, HBD, HID1, HIGD1B, HRH4, HS3ST1, HSD17B10, ICOSLG, IDI2, IFI27L2, IFT172, IRF4, ITIH2, ITM2C, JCHAIN, KCNAB1, KCTD19, KDELR3, KHDC1L, KIF19, KIRREL3, L1TD1, LAX1, LCN2, LGALS1, LILRA4, LOC107985876, LOC112268067, LRG1, LRRN3, LTF, LYSMD1, MAP3K13, MED20, MEIOB, MLLT11, MMP8, MMP9, MORN4, MOSPD1, MRNIP, MRPL54, MSANTD3, MYO7B, NAP1L3, NARS2, NDUFB8, NFKBIA, NFS1, NLGN2, NMT2, NRN1, NUTF2, OLFM2, OLFM4, OLIG2, OR2AE1, OTUD7B, OXCT2, PAAF1, PAGE5, PARK7, PER1, PEX11A, PFDN5, PGAM1, PGAM4, PHC2, PHLPP2, PLK1, PNMA8A, PPIL1, PRG4, PRTN3, PSMB4, PSMB6, PSMD9, RAB23, RAB40B, RAB6D, REXO2, RFXAP, RHD, RILPL2, RNF144A, RNF227, ROMO1, ROPN1B, RPL10L, RPS11, RTN4IP1, S100A9, SCGB1A1, SEC11C, SEC22A, SEMA6B, SFT2D3, SH3PXD2B, SHQ1, SKA1, SLC12A3, SLC12A7, SLC13A3, SLC4A1, SLC4A3, SLC51A, SLC60A2, SLPI, SMAGP, SMIM34, SMYD3, SNX8, SOCS3, SPANXN4, SPCS1, SPHK1, SPTSSB, SQOR, SRD5A3, SRPRB, SRRM5, SSR3, ST6GAL1, SURF1, TACSTD2, TARM1, TAS2R19, TAS2R4, TAS2R5, TESK2, TEX53, TM4SF19, TMED1, TMEM140, TMEM200B, TMEM255A, TMEM263, TMEM41B, TMEM67, TMSB10, TNXB, TP53RK, TPST1, TRAM2, TRAPPC4, TSC22D3, TSR2, TUBB3, TUBB4A, TUFT1, UAP1, UBC, UBE2B, UQCR11, WDR76, WDR83OS, XPNPEP3, XRRA1, ZBTB49, ZG16B, ZMAT5, ZNF552, ZNF554, ZNF57, ZNF630, ZNF766, ZNF799, ZSCAN26

Column: v1.xml-Table_S5-SYMBOL
Genes (868): A2M, AASDHPPT, ABCA13, ABCD3, ABHD10, ABHD17B, ABI2, ACBD5, ACCSL, ACKR3, ACYP2, ADAM22, ADAMDEC1, ADAMTS2, ADAT2, ADIPOR2, ADM, ADORA3, ADPRS, AFG1L, AHSP, AIRIM, AJAP1, AK3, AKAP10, AKAP5, AKIP1, ALDH18A1, ALDH1B1, ALDH6A1, ALG1L2, ALG2, ALG5, ALKBH1, ALKBH3, ALOX15B, ALS2, AMBRA1, AMIGO2, ANAPC13, ANKH, ANKRD40, ANKRD54, ANKS6, AP4M1, APCDD1, APOOL, AQP1, AREG, ARHGAP10, ARID2, ARL17A, ARL3, ARL4A, ARL6IP1, ARMCX5-GPRASP2, ARMH1, ASB3, ASDURF, ASGR2, ASNSD1, ATF7IP2, ATG4A, ATIC, ATL3, ATP2B1, ATP5MF, ATP6V1D, AURKA, AZIN2, AZU1, B3GALNT2, B3GALT6, B3GNT2, BACH1, BAG2, BBOF1, BBS5, BCKDHB, BEST3, BET1, BKGD, BLOC1S1, BLVRB, BMPR1A, BNIP3, BOD1, BOLA1, BORCS8, BORCS8-MEF2B, BPI, BRCA1, BRIP1, BTBD6, BTRC, BUD23, C10orf105, C1S, C1orf52, C1orf87, C21orf58, C2orf15, C3orf38, C3orf52, C5orf22, C5orf34, C6orf136, C8orf33, C9orf85, CA1, CA8, CAPNS1, CARHSP1, CASKIN2, CASP2, CBLL1, CBR4, CC2D2A, CCDC117, CCDC121, CCDC15, CCDC152, CCDC25, CCDC28A, CCDC39, CCDC81, CCNA2, CCNB1, CCND3, CCNG1, CCR5, CCT3, CCT4, CD207, CD59, CDIN1, CDKN2AIP, CDKN2C, CDO1, CEACAM4, CEACAM6, CEACAM8, CEBPD, CENPP, CEP15, CEP41, CEP44, CFAP20, CFAP251, CFAP43, CFAP97D1, CFB, CGRRF1, CHORDC1, CHSY3, CLDN23, CLDN9, CLEC4C, CLEC4E, CLNS1A, CMTR2, CNRIP1, COA5, COA6, COG1, COG3, COL5A1, COLGALT2, COQ7, CR1L, CRELD1, CRIPT, CRISP3, CRYL1, CTIF, CTNNBIP1, CUX2, CXCR4, CYP51A1, DAB2IP, DAPK2, DCANP1, DCP1B, DDHD1, DDIT4, DDX50, DEFA1, DEFA1B, DEFA3, DEFA4, DENND2D, DEPDC7, DHODH, DHRS3, DHX58, DISP1, DLD, DNAI2, DNAJB4, DNAJC16, DNAJC19, DNAJC25, DNASE1L3, DND1, DOCK7, DOLK, DONSON, DORIP1, DPH5, DRC8, DSCC1, DSTN, DTD1, DTWD1, DUSP11, DUSP14, DUSP28, DUSP5, DYNC2H1, DYNLL1, EARS2, EBAG9, ECE1, ECHDC2, EED, EEF2K, EGF, ELANE, ELOVL3, ENDOV, ENO1, ENOSF1, EPB42, EPHA2, EPHB1, EPN2, ERFL, ERG28, ERGIC2, ESCO2, ESR1, EXOC8, EXOG, EXOSC7, EXPH5, FADD, FADS3, FAF1, FAHD2B, FAM161B, FAM185A, FAM186B, FANCC, FANCF, FBLN5, FBXL4, FBXO46, FCER1A, FCER2, FDX2, FDXACB1, FERMT3, FERRY3, FHIP1A, FICD, FIGNL2, FILIP1L, FIRRM, FKBP5, FMC1-LUC7L2, FMNL3, FOXRED2, FPR1, FRMD4A, FSTL3, FTCDNL1, FUT8, G6PD, GADD45B, GALK1, GARIN1A, GART, GAS1, GDF9, GDPGP1, GEMIN4, GFRA2, GGT1, GINS2, GINS4, GLT8D1, GMNN, GMPS, GNAT2, GNGT2, GOLGA6L4, GON7, GPA33, GPAT2, GPATCH1, GPATCH11, GPHRA, GPHRB, GPR34, GPR55, GPR68, GPSM1, GRAMD2B, GRIP1, GRPEL2, GSDMB, GSDME, GSKIP, H2AC7, H3C12, H3C2, H3C4, H3C7, HABP4, HACD1, HACD3, HACE1, HAUS5, HBA1, HBA2, HBB, HBD, HBM, HCAR3, HDAC2, HDHD2, HEMK2, HES1, HIBCH, HID1, HILPDA, HLA-C, HOMER3, HPS5, HRH1, HRH4, HSD17B3, HSD17B8, HTD2, HYAL1, HYLS1, IARS1, IBA57, ICA1L, ICOS, IFIT1B, IFT172, IFT74, IL1R2, IL3RA, IMPA1, INIP, INKA1, INPP5E, INTS7, IPPK, IQCC, IRS2, ISCU, ITGB2, ITM2C, ITPRIPL1, JAKMIP2, JCHAIN, JDP2, JHY, KANSL2, KAT14, KBTBD3, KCNA5, KCNK10, KCTD19, KIF11, KIF19, KIFAP3, KIRREL3, KLHL9, KLRC4, KRT5, L1TD1, LAMTOR3, LANCL2, LAX1, LIG3, LILRA2, LINGO4, LINS1, LITAF, LMAN1, LMLN, LNPK, LONRF1, LRP11, LRP5, LRRC17, LRRC37A, LRRCC1, LRRN3, LRTM3, LTF, LUC7L2, LYSET, LZTFL1, MAK16, MAMLD1, MAN1C1, MAOA, MAOB, MAP1LC3A, MAP2K4, MAP3K10, MAP3K13, MAP3K4, MARS2, MARVELD2, MASTL, ME3, MED20, MED7, METTL15, METTL4, MICAL3, MIPEP, MKS1, MLLT11, MLLT3, MMAA, MMP8, MMS22L, MOK, MORN4, MOSPD1, MPHOSPH9, MPO, MRNIP, MRPL1, MRPL2, MRPL51, MRPL9, MRPS28, MRPS35, MRS2, MS4A7, MSL3B, MSRB2, MTA3, MTARC1, MTERF3, MTRF1, MTX1, MYEF2, MYO6, NAA16, NARS2, NAXD, NCOA5, NECAB3, NEK5, NET1, NETO1, NFKBIA, NFS1, NFU1, NFYB, NGFR, NGRN, NIFK, NIPSNAP3B, NLGN3, NLK, NMT2, NOPCHAP1, NOTCH4, NPIPB15, NQO1, NRM, NTAQ1, NUBPL, NUDT4, NUF2, NUP160, NUP43, NUTM2F, ODAD1, OGFOD1, OIP5, OLFM2, OLFM4, OMA1, OMG, OR2AE1, OR2L8, ORC5, OTUD7B, OXCT2, PAAF1, PACRGL, PAFAH2, PAICS, PALD1, PAPOLG, PARM1, PBDC1, PCNA, PDCD5, PDCL, PDE12, PDE3B, PDGFD, PDK1, PDRG1, PER1, PEX11A, PEX12, PEX3, PGAM1, PGM2L1, PHACTR1, PHAX, PHC2, PHLDB2, PHLPP2, PI4K2B, PIAS2, PIK3CG, PITHD1, PITPNA, PITPNC1, PKM, PLEKHA5, PLEKHG4, PLGRKT, PLK1, PLK2, PLPP6, PM20D1, PMM2, PMVK, PNO1, POGLUT1, POGLUT3, POLG2, POLR3B, POMGNT2, PON2, POP1, POP5, POT1, POU2F1, PPIL1, PPL, PPM1K, PPM1N, PPP1R17, PRH1, PRKG2, PROCR, PRPF18, PRTN3, PSMD9, PSME3IP1, PTPN4, PTPRS, PTRH1, PTTG1, PXMP4, PXT1, PYROXD2, QNG1, RAB21, RAB23, RAB33B, RAB34, RAB3IL1, RAB40B, RAB5C, RAB6D, RABEPK, RAD1, RAD18, RAD51C, RAD51D, RAE1, RAP2A, RAPH1, RBBP5, RBKS, RBM14, RBM20, RBM45, RBM48, RC3H1, RCBTB1, RCN1, RCN2, RDH14, RETREG3, REXO2, RFC1, RFC2, RGCC, RGPD5, RGPD6, RGPD8, RGS12, RGS17, RHAG, RILPL2, RINT1, RLIG1, RNF144A, RNF2, RNF43, RPP14, RPP30, RPP38, RPS6KA2, RSAD2, RTCA, RTL8A, RTN4IP1, RTP4, RTTN, RWDD1, S100A12, S100A8, S100A9, S100PBP, SAP30, SATL1, SAYSD1, SC5D, SCN9A, SEC11C, SEC14L2, SEC22A, SEC61A2, SELENBP1, SEMA4F, SEMA4G, SEMA6B, SERPINB10, SERPINF1, SETMAR, SFMBT2, SFXN1, SGPP1, SGSM1, SH2D1A, SH2D3C, SH3PXD2B, SH3TC1, SHANK1, SHISA7, SHQ1, SIK2, SIRT5, SKA1, SKIC8, SLC12A3, SLC13A3, SLC16A10, SLC19A2, SLC25A17, SLC2A8, SLC33A1, SLC4A1, SLC4A3, SLC7A8, SLIT2, SLPI, SMAP2, SMARCD3, SMIM19, SMIM3, SMIM8, SMPD1, SNAPC2, SNX5, SOCS1, SOCS3, SPAG5, SPATA1, SPDYE6, SPHK1, SPRED1, SPSB2, SPTA1, SPTSSB, SPTY2D1, SQOR, SRD5A3, SRPRB, SRRM5, SSR3, ST3GAL5, STEAP1B, STIL, STMN1, STYX, SUCLG1, SURF1, SUSD4, SVIP, SYCP2L, SYT17, TADA1, TARM1, TAS2R19, TAS2R4, TAS2R5, TCEAL8, TCEANC, TCF19, TDRKH, TENT5B, TESK2, TET1, TFB1M, TFIP11, THAP8, THBS1, THUMPD3, TIAM2, TIFAB, TIMD4, TM4SF19, TMEM101, TMEM132E, TMEM138, TMEM140, TMEM160, TMEM170A, TMEM184B, TMEM184C, TMEM218, TMEM232, TMEM255A, TMEM263, TMEM272, TMEM41B, TMEM68, TMEM86B, TMIE, TMIGD3, TNFRSF17, TNFRSF21, TNIK, TNRC6C, TNS2, TNXB, TOPORS, TOR1AIP2, TP53RK, TPST1, TRAF4, TRAM2, TRAPPC4, TRIM2, TRIM32, TRIM7, TRUB1, TSC22D3, TSPAN31, TSPAN6, TSPO, TSPYL5, TTC27, TUBB, TUBGCP5, TUFT1, TXNDC16, TXNL4B, TYW1, UAP1, UBC, UBE2N, UBXN6, UFSP2, UMAD1, USP13, USP31, UTP14A, UTP18, UTP20, UTP25, VASH2, VKORC1L1, VMO1, VPS8, VSTM1, WDR4, WDR44, WDR5B, WDR83OS, WDR89, WIPI2, WSCD1, XCL2, XCR1, XNDC1N, XRRA1, YBX3, YES1, YIPF4, YIPF5, ZBED8L, ZBTB14, ZBTB16, ZBTB33, ZBTB38, ZBTB49, ZBTB8A, ZBTB9, ZC3H10, ZC3H8, ZC3HAV1L, ZCCHC8, ZDHHC11B, ZFP69, ZKSCAN7, ZMYM2, ZNF175, ZNF177, ZNF181, ZNF200, ZNF202, ZNF211, ZNF250, ZNF283, ZNF286A, ZNF442, ZNF483, ZNF510, ZNF521, ZNF548, ZNF549, ZNF554, ZNF557, ZNF566, ZNF57, ZNF593, ZNF627, ZNF669, ZNF684, ZNF69, ZNF70, ZNF705G, ZNF74, ZNF766, ZNF773, ZNF782, ZNF789, ZNF790, ZNF799, ZNF823, ZSCAN12, ZSCAN21, ZSCAN26, ZSCAN31, ZSCAN32, ZWILCH, ZXDB

Column: v1.xml-Table_S5-ENSEMBL
Genes (867): A2M, AASDHPPT, ABCA13, ABCD3, ABHD10, ABHD17B, ABI2, ACBD5, ACCSL, ACKR3, ACYP2, ADAM22, ADAMDEC1, ADAMTS2, ADAT2, ADIPOR2, ADM, ADORA3, ADPRS, AFG1L, AHSP, AIRIM, AJAP1, AK3, AKAP10, AKAP5, AKIP1, ALDH18A1, ALDH1B1, ALDH6A1, ALG1L2, ALG2, ALG5, ALKBH1, ALKBH3, ALOX15B, ALS2, AMBRA1, AMIGO2, ANAPC13, ANKH, ANKRD40, ANKRD54, ANKS6, AP4M1, APCDD1, APOOL, AQP1, AREG, ARHGAP10, ARID2, ARL17A, ARL17B, ARL3, ARL4A, ARL6IP1, ARMCX5-GPRASP2, ARMH1, ASDURF, ASGR2, ASNSD1, ATF7IP2, ATG4A, ATIC, ATL3, ATP2B1, ATP5MF, ATP6V1D, AURKA, AZIN2, AZU1, B3GALNT2, B3GALT6, B3GNT2, BACH1, BAG2, BBOF1, BBS5, BCKDHB, BEST3, BET1, BKGD, BLOC1S1, BLVRB, BMPR1A, BNIP3, BOD1, BOLA1, BORCS8, BPI, BRCA1, BRIP1, BTBD6, BTRC, BUD23, C10orf105, C1S, C1orf52, C1orf87, C21orf58, C2orf15, C3orf38, C3orf52, C5orf22, C5orf34, C6orf136, C8orf33, C9orf85, CA1, CA8, CAPNS1, CARHSP1, CASKIN2, CASP2, CBLL1, CBR4, CC2D2A, CCDC117, CCDC121, CCDC15, CCDC152, CCDC25, CCDC28A, CCDC39, CCDC81, CCNA2, CCNB1, CCND3, CCNG1, CCR5, CCT3, CCT4, CD207, CD59, CDIN1, CDKN2AIP, CDKN2C, CDO1, CEACAM4, CEACAM6, CEACAM8, CEBPD, CENPP, CEP15, CEP41, CEP44, CFAP20, CFAP251, CFAP43, CFAP97D1, CFB, CGRRF1, CHORDC1, CHSY3, CLDN23, CLDN9, CLEC4C, CLEC4E, CLNS1A, CMTR2, CNRIP1, COA5, COA6, COG1, COG3, COL5A1, COLGALT2, COQ7, CR1L, CRELD1, CRIPT, CRISP3, CRYL1, CTIF, CTNNBIP1, CUX2, CXCR4, CYP51A1, DAB2IP, DAPK2, DCANP1, DCP1B, DDHD1, DDIT4, DDX50, DEFA1, DEFA1B, DEFA3, DEFA4, DENND2D, DEPDC7, DHODH, DHRS3, DHX58, DISP1, DLD, DNAI2, DNAJB4, DNAJC16, DNAJC19, DNAJC25, DNASE1L3, DND1, DOCK7, DOLK, DONSON, DORIP1, DPH5, DRC8, DSCC1, DSTN, DTD1, DTWD1, DUSP11, DUSP14, DUSP28, DUSP5, DYNC2H1, DYNLL1, EARS2, EBAG9, ECE1, ECHDC2, EED, EEF2K, EGF, ELANE, ELOVL3, ENDOV, ENO1, ENOSF1, EPB42, EPHA2, EPHB1, EPN2, ERFL, ERG28, ERGIC2, ESCO2, ESR1, EXOC8, EXOG, EXOSC7, EXPH5, FADD, FADS3, FAF1, FAHD2B, FAM161B, FAM185A, FAM186B, FANCC, FANCF, FBLN5, FBXL4, FBXO46, FCER1A, FCER2, FDX2, FDXACB1, FERMT3, FERRY3, FHIP1A, FICD, FIGNL2, FILIP1L, FIRRM, FKBP5, FMC1-LUC7L2, FMNL3, FOXRED2, FPR1, FRMD4A, FSTL3, FTCDNL1, FUT8, G6PD, GADD45B, GALK1, GARIN1A, GART, GAS1, GDF9, GDPGP1, GEMIN4, GFRA2, GGT1, GINS2, GINS4, GLT8D1, GMNN, GMPS, GNAT2, GNGT2, GOLGA6L10, GON7, GPA33, GPAT2, GPATCH1, GPATCH11, GPHRA, GPHRB, GPR34, GPR55, GPR68, GPSM1, GRAMD2B, GRIP1, GRPEL2, GSDMB, GSDME, GSKIP, H2AC7, H3C12, H3C2, H3C4, H3C7, HABP4, HACD1, HACD3, HACE1, HAUS5, HBA1, HBA2, HBB, HBD, HBM, HCAR3, HDAC2, HDHD2, HEMK2, HES1, HIBCH, HID1, HILPDA, HLA-C, HOMER3, HPS5, HRH1, HRH4, HSD17B3, HSD17B8, HTD2, HYAL1, HYLS1, IARS1, IBA57, ICA1L, ICOS, IFIT1B, IFT172, IFT74, IL1R2, IL3RA, IMPA1, INIP, INKA1, INPP5E, INTS7, IPPK, IQCC, IRS2, ISCU, ITGB2, ITM2C, ITPRIPL1, JAKMIP2, JCHAIN, JDP2, JHY, KANSL2, KAT14, KBTBD3, KCNA5, KCNK10, KCTD19, KIF11, KIF19, KIFAP3, KIRREL3, KLHL9, KLRC4, KRT5, L1TD1, LAMTOR3, LANCL2, LAX1, LIG3, LILRA2, LINGO4, LINS1, LITAF, LMAN1, LMLN, LNPK, LONRF1, LRP11, LRP5, LRRC17, LRRC37A, LRRCC1, LRRN3, LRTM3, LTF, LUC7L2, LYSET, LZTFL1, MAK16, MAMLD1, MAN1C1, MAOA, MAOB, MAP1LC3A, MAP2K4, MAP3K10, MAP3K13, MAP3K4, MARS2, MARVELD2, MASTL, ME3, MED20, MED7, METTL15, METTL4, MICAL3, MIPEP, MKS1, MLLT11, MLLT3, MMAA, MMP8, MMS22L, MOK, MORN4, MOSPD1, MPHOSPH9, MPO, MRNIP, MRPL1, MRPL2, MRPL51, MRPL9, MRPS28, MRPS35, MRS2, MS4A7, MSRB2, MTA3, MTARC1, MTERF3, MTRF1, MTX1, MYEF2, MYO6, NAA16, NARS2, NAXD, NCOA5, NECAB3, NEK5, NET1, NETO1, NFKBIA, NFS1, NFU1, NFYB, NGFR, NGRN, NIFK, NIPSNAP3B, NLGN3, NLK, NMT2, NOPCHAP1, NOTCH4, NPIPB15, NQO1, NRM, NTAQ1, NUBPL, NUDT4, NUF2, NUP160, NUP43, NUTM2F, ODAD1, OGFOD1, OIP5, OLFM2, OLFM4, OMA1, OMG, OR2AE1, OR2L8, ORC5, OTUD7B, OXCT2, PAAF1, PACRGL, PAFAH2, PAICS, PALD1, PAPOLG, PARM1, PBDC1, PCNA, PDCD5, PDCL, PDE12, PDE3B, PDGFD, PDK1, PDRG1, PER1, PEX11A, PEX12, PEX3, PGAM1, PGM2L1, PHACTR1, PHAX, PHC2, PHLDB2, PHLPP2, PI4K2B, PIAS2, PIK3CG, PITHD1, PITPNA, PITPNC1, PKM, PLEKHA5, PLEKHG4, PLGRKT, PLK1, PLK2, PLPP6, PM20D1, PMM2, PMVK, PNO1, POGLUT1, POGLUT3, POLG2, POLR3B, POMGNT2, PON2, POP1, POP5, POT1, POU2F1, PPIL1, PPL, PPM1K, PPM1N, PPP1R17, PRH1, PRKG2, PROCR, PRPF18, PRTN3, PSMD9, PSME3IP1, PTPN4, PTPRS, PTRH1, PTTG1, PXMP4, PXT1, PYROXD2, QNG1, RAB21, RAB23, RAB33B, RAB34, RAB3IL1, RAB40B, RAB5C, RAB6D, RABEPK, RAD1, RAD18, RAD51C, RAD51D, RAE1, RAP2A, RAPH1, RBBP5, RBKS, RBM14, RBM20, RBM45, RBM48, RC3H1, RCBTB1, RCN1, RCN2, RDH14, RETREG3, REXO2, RFC1, RFC2, RGCC, RGPD5, RGPD6, RGPD8, RGS12, RGS17, RHAG, RILPL2, RINT1, RLIG1, RNF144A, RNF2, RNF43, RPP14, RPP30, RPP38, RPS6KA2, RSAD2, RTCA, RTL8A, RTN4IP1, RTP4, RTTN, RWDD1, S100A12, S100A8, S100A9, S100PBP, SAP30, SATL1, SAYSD1, SC5D, SCN9A, SEC11C, SEC14L2, SEC22A, SEC61A2, SELENBP1, SEMA4F, SEMA4G, SEMA6B, SERPINB10, SERPINF1, SETMAR, SFMBT2, SFXN1, SGPP1, SGSM1, SH2D1A, SH2D3C, SH3PXD2B, SH3TC1, SHANK1, SHISA7, SHQ1, SIK2, SIRT5, SKA1, SKIC8, SLC12A3, SLC13A3, SLC16A10, SLC19A2, SLC25A17, SLC2A8, SLC33A1, SLC4A1, SLC4A3, SLC7A8, SLIT2, SLPI, SMAP2, SMARCD3, SMIM19, SMIM3, SMIM8, SMPD1, SNAPC2, SNX5, SOCS1, SOCS3, SPAG5, SPATA1, SPDYE6, SPHK1, SPRED1, SPSB2, SPTA1, SPTSSB, SPTY2D1, SQOR, SRD5A3, SRPRB, SRRM5, SSR3, ST3GAL5, STEAP1B, STIL, STMN1, STYX, SUCLG1, SURF1, SUSD4, SVIP, SYCP2L, SYT17, TADA1, TARM1, TAS2R19, TAS2R4, TAS2R5, TCEAL8, TCEANC, TCF19, TDRKH, TENT5B, TESK2, TET1, TFB1M, TFIP11, THAP8, THBS1, THUMPD3, TIAM2, TIFAB, TIMD4, TM4SF19, TMEM101, TMEM132E, TMEM138, TMEM140, TMEM160, TMEM170A, TMEM184B, TMEM184C, TMEM218, TMEM232, TMEM255A, TMEM263, TMEM272, TMEM41B, TMEM68, TMEM86B, TMIE, TMIGD3, TNFRSF17, TNFRSF21, TNIK, TNRC6C, TNS2, TNXB, TOPORS, TOR1AIP2, TP53RK, TPST1, TRAF4, TRAM2, TRAPPC4, TRIM2, TRIM32, TRIM7, TRUB1, TSC22D3, TSPAN31, TSPAN6, TSPO, TSPYL5, TTC27, TUBB, TUBGCP5, TUFT1, TXNDC16, TXNL4B, TYW1, UAP1, UBC, UBE2N, UBXN6, UFSP2, UMAD1, USP13, USP31, UTP14A, UTP18, UTP20, UTP25, VASH2, VKORC1L1, VMO1, VPS8, VSTM1, WDR4, WDR44, WDR5B, WDR83OS, WDR89, WIPI2, WSCD1, XCL2, XCR1, XNDC1N, XRRA1, YBX3, YES1, YIPF4, YIPF5, ZBED8L, ZBTB14, ZBTB16, ZBTB33, ZBTB38, ZBTB49, ZBTB8A, ZBTB9, ZC3H10, ZC3H8, ZC3HAV1L, ZCCHC8, ZDHHC11B, ZFP69, ZKSCAN7, ZMYM2, ZNF175, ZNF177, ZNF181, ZNF200, ZNF202, ZNF211, ZNF250, ZNF283, ZNF286A, ZNF442, ZNF483, ZNF510, ZNF521, ZNF548, ZNF549, ZNF554, ZNF557, ZNF559-ZNF177, ZNF566, ZNF57, ZNF593, ZNF627, ZNF669, ZNF684, ZNF69, ZNF70, ZNF705G, ZNF74, ZNF766, ZNF773, ZNF782, ZNF789, ZNF790, ZNF799, ZNF823, ZSCAN12, ZSCAN21, ZSCAN26, ZSCAN31, ZSCAN32, ZWILCH, ZXDB
